Gene lists read by software from the paper's tables and supplementary files (Rummagene). Names were converted to human gene symbols, whatever the organism studied; row order is not kept.

Genes (8): ADAMTS2, C3orf80, FAP, FN1, GAPDH, MMP2, POSTN, THBS2
Column: 12885_2025_Article_14649.nxml-Table_1-Gene_name

Paper: PMC12379334
